Gene lists read by software from the paper's tables and supplementary files (Rummagene). Names were converted to human gene symbols, whatever the organism studied; row order is not kept.

Genes (38): GNPNAT1, KIF2C, SOS2, SECISBP2L, PHLDB2, STX6, LNPEP, HSPA4, ARL8B, RPS17, SPRY2, ANP32A, RAB34, MAFB, NRP1, WASL, SNAPIN, IL6, VCF1, ANP32E, SESN3, HSP90B1, BAX, TWF1, MRPS27, DDX6, FOXP1, WBP2, ABCB1, MET, PTBP2, SLC12A7, STAT3, RFT1, GPATCH8, ETV7, CXCL2, CAPRIN1
Column: 12967_2025_6765_MOESM9_ESM.docx-1-Subcategory

Paper: PMC12220518
